Paper: PMC3644282 (part 6 of 13)
Gene lists read by software from the paper's tables and supplementary files (Rummagene). Names were converted to human gene symbols, whatever the organism studied; row order is not kept.

Column: 1471-2164-14-110-S3.xls-Contextual_Gene_Set_Ref_Can-Unnamed_150
Caption: to immune systems, as the 10 most statistically significant annotations are listed in Table **3**  Additional file 3supplementary_data.xls, 3406K  Click here for file
Genes (51): ARL6IP1, BAIAP2L2, BCAR1, C7, CA5B, CALM1, CCL26, CCND1, CSN3, CTSH, DDB2, DENND1C, DOCK10, DPP7, ELP2, EPS8, FABP3, FAM199X, GABRR2, GATA5, GPRASP2, GTF2H3, HIBADH, HMCN1, IFT27, IL26, INPP5A, ITGB7, LGALS9, LGI4, LRIG3, NSMCE3, OR10H2, OR52N2, PGLYRP2, PSMC4, RPL26, SAXO1, SERPINB5, SFXN1, SH3PXD2A, SLC1A1, STX6, TLL1, TMCC1, TMEM14A, TNFRSF11B, TPH1, TREH, TTF1, TWSG1

Column: 1471-2164-14-110-S3.xls-Contextual_Gene_Set_Ref_Can-Unnamed_151
Caption: to immune systems, as the 10 most statistically significant annotations are listed in Table **3**  Additional file 3supplementary_data.xls, 3406K  Click here for file
Genes (56): ADAMTS19, AJUBA, ANK3, ATG5, ATP6V1G1, B4GALNT1, BRPF1, CCDC3, CD248, CDK2AP1, CENPE, CER1, CGGBP1, CNOT1, COX16, CRISP1, DGAT1, FAIM, GFUS, HLCS, HPS5, IGF2R, IKBIP, KL, LARS1, LILRA5, LIN7B, MAN1C1, MAP1LC3B, MRFAP1L1, OR10K1, OR2T2, OR4C6, PCDHB6, PDAP1, PGPEP1, PLCXD1, PPTC7, PRMT8, RARB, RBPMS, RPL27, RPS15, RSAD1, SLC15A1, SLC28A1, SPACA1, TMOD3, TRIM39, TRIM9, TRPC1, TUBA4A, TUBG1, UBN1, XAGE2, ZNF175

Column: 1471-2164-14-110-S3.xls-Contextual_Gene_Set_Ref_Can-Unnamed_152
Caption: to immune systems, as the 10 most statistically significant annotations are listed in Table **3**  Additional file 3supplementary_data.xls, 3406K  Click here for file
Genes (60): BAIAP2, BIK, CD7, CHIC2, CLEC2D, CRTC3, CRYAA, CUL5, CYP4Z1, DPYS, DTYMK, ELOC, ERVW-1, GATAD2A, GUCY1A1, HAT1, HLA-DQA1, HTR3C, IL17A, IL27RA, KCNH4, KCNQ2, KPNA4, KRT7, LCMT2, MICAL3, NAA35, NAV2, NEDD4L, NUTF2, OXCT1, PARVB, PCSK2, PLSCR2, PPP4R2, PRMT6, PTPRM, RAB1A, RBM17, RGS12, RNPEP, ROBO3, RPL38, RPUSD2, SENP7, SERTAD4, SLC17A5, SLC19A2, SOX1, SPATA19, SPDEF, SPINK13, TAS2R20, TNFRSF13C, TREX2, UNC13C, ZFP37, ZGPAT, ZNF296, ZXDA

Column: 1471-2164-14-110-S3.xls-Contextual_Gene_Set_Ref_Can-Unnamed_153
Caption: to immune systems, as the 10 most statistically significant annotations are listed in Table **3**  Additional file 3supplementary_data.xls, 3406K  Click here for file
Genes (53): ADGRL1, AGO3, AK8, BBS1, BRD3, CDH16, CHAF1B, COX15, CUL3, DDX18, DLG4, DTNB, EIF4E2, ELL, ELMO3, FAR2, FOLR2, GAPDHS, GLO1, GRIP2, HERC1, HNF4G, HOXA13, HSPA8, KNTC1, KRAS, LSM10, LUZP4, MAP3K4, MBNL3, MRAS, MRGBP, NDRG3, NIBAN3, ONECUT1, OPN3, ORMDL3, PAPPA, PAQR8, PGAP1, PPTC7, RNF103, RNF111, RTL6, RYK, SATB1, SPAG11B, SRI, TAS2R7, TOR1B, TSPAN3, TTLL2, ZIM3

Column: 1471-2164-14-110-S3.xls-Contextual_Gene_Set_Ref_Can-Unnamed_154
Caption: to immune systems, as the 10 most statistically significant annotations are listed in Table **3**  Additional file 3supplementary_data.xls, 3406K  Click here for file
Genes (56): AATF, AGFG1, ARMCX1, BAZ2A, CA1, CBLN2, CCNE2, CDC42BPA, CDH2, CELA1, CHRNA4, CMTM4, CYYR1, DGKH, DNAJC19, FAM9C, G3BP1, GALNT9, GIPR, GRAP, GRB2, H4C2, HNRNPD, HNRNPF, HSBP1, IFNW1, IQCE, KCNQ1, KLK3, LCN1, LILRB1, LST1, MIPOL1, MRFAP1L1, MRTFA, NOS3, NTN3, NUCKS1, PAQR3, PCBP4, RASSF4, RPL38, SDK2, SESTD1, SLC30A8, SLC71A1, SLC9A6, TALDO1, TM2D2, TNFRSF1B, TSPAN9, WNT1, ZCCHC10, ZNF26, ZNF415, ZNF573

Column: 1471-2164-14-110-S3.xls-Contextual_Gene_Set_Ref_Can-Unnamed_155
Caption: to immune systems, as the 10 most statistically significant annotations are listed in Table **3**  Additional file 3supplementary_data.xls, 3406K  Click here for file
Genes (53): ADAM19, AGXT, AMH, ARHGEF25, ARL11, BRD4, CACYBP, CD81, CDC25C, CGA, CHRDL1, CLOCK, CLPB, DEPDC1, DTNB, GAA, GTF2H2, H3C12, H4C9, HDGF, KRTAP4-12, LACTB, LCE1C, LCN9, LILRA5, LNX2, MAN2A1, MCHR2, MUC6, NR1H3, NRAS, NUDT16, PAQR3, PARP2, PIGW, RAB37, RER1, RNF6, RPL26, RPS27L, SASH3, SHOX, SNX3, SOX21, SRP54, SRSF8, SSX4, STX1B, TAS2R14, TBC1D21, TCEAL9, TLX2, TOX4

Column: 1471-2164-14-110-S3.xls-Contextual_Gene_Set_Ref_Can-Unnamed_156
Caption: to immune systems, as the 10 most statistically significant annotations are listed in Table **3**  Additional file 3supplementary_data.xls, 3406K  Click here for file
Genes (57): AKR7A2, ALG12, ARL5A, CBFB, CCDC183, CCN6, CHIC2, CPEB1, DDIT3, DISP1, DTX2, ELF5, FAAH, FCN2, FGD1, FGF4, FH, FPR1, GFRA1, GJA5, GPR174, GTF2E1, HIPK1, HMGB1, HSPA13, IL9, ITSN1, LACTB, LCOR, LRRK2, LSM14B, MAGEA6, MGAT3, MRPL35, NMT2, PAFAH2, PDXP, PHLDA1, PRKAA2, PSG4, PSG5, RPLP0, SALL2, SEC24D, SLC41A1, SPAG9, TAOK2, TAS2R13, TLE6, TNFSF13, TOB1, TRPV3, TULP4, UQCRFS1, WBP1, ZNF334, ZNF367

Column: 1471-2164-14-110-S3.xls-Contextual_Gene_Set_Ref_Can-Unnamed_157
Caption: to immune systems, as the 10 most statistically significant annotations are listed in Table **3**  Additional file 3supplementary_data.xls, 3406K  Click here for file
Genes (49): ABCA9, AGPAT5, AP1B1, ATCAY, BAAT, BAIAP2, BEST2, CFAP53, DDHD2, DNAJC7, EEIG1, ENSA, GMIP, GMPPA, GP6, HECTD1, HHLA2, HMGN3, ILKAP, KIF1A, KIF20A, KLF1, LHX3, LRRC19, MCM5, NFKBIE, PAK1IP1, PIGR, PMPCB, POFUT3, PPARA, PRKCA, RNF149, SELENBP1, SERPIND1, SGCE, SIGLEC5, SLC17A6, SLC66A1, SMN2, SORD, SPTAN1, TAS2R14, TBX5, TCP11, TPM3, TRA2B, TULP4, UBQLN2

Column: 1471-2164-14-110-S3.xls-Contextual_Gene_Set_Ref_Can-Unnamed_158
Caption: to immune systems, as the 10 most statistically significant annotations are listed in Table **3**  Additional file 3supplementary_data.xls, 3406K  Click here for file
Genes (49): ABCA2, AGFG2, APOL1, ARG2, ARL6IP6, CALR3, CASP2, CDH4, CGGBP1, CLDN18, CLINT1, CLOCK, COXFA4, CPSF2, CSF1, DENR, DOK2, DTX2, ERLEC1, GDI1, GPSM3, GTF2F2, H2AX, HOXC8, KNTC1, MRPL24, NMBR, ODAM, PLA2G5, PLCXD1, PTH, PTPRG, RPN1, SERPINB11, SH3GL2, SHANK1, SLC17A6, SPPL2B, STX2, TAS2R13, TK2, TPP1, TRMT10C, UBXN4, VPS41, WDFY1, WIPI1, ZNF337, ZPBP2

Column: 1471-2164-14-110-S3.xls-Contextual_Gene_Set_Ref_Can-Unnamed_159
Caption: to immune systems, as the 10 most statistically significant annotations are listed in Table **3**  Additional file 3supplementary_data.xls, 3406K  Click here for file
Genes (57): ABCC12, ABCG4, ACTR1B, ACTRT1, ADSL, AFF2, AGTR1, AKAP4, ARPC2, ASB9, ATP13A4, BHLHA15, C21orf91, CA5B, CBR4, CCDC13, CCL26, CRLF2, CYB5R2, DCK, DENND5A, DSCAML1, EDARADD, FOCAD, GIMAP8, GLO1, IL2, IL21, INSM2, KPNA4, MLLT6, MYO6, OR4C6, OR5B2, PATZ1, PPP1R7, PPP3R1, RHBDD2, RRP12, SCGB1D1, SCLY, SLC35G1, SLC36A2, SLC67A1, SOX18, ST6GALNAC3, TAS2R19, TCF7, TERF1, TMEM204, TREH, TRNT1, TRPC4, UIMC1, VKORC1L1, YWHAB, ZNF521

Column: 1471-2164-14-110-S3.xls-Contextual_Gene_Set_Ref_Can-Unnamed_160
Caption: to immune systems, as the 10 most statistically significant annotations are listed in Table **3**  Additional file 3supplementary_data.xls, 3406K  Click here for file
Genes (53): AGTRAP, ANGPT4, ATP6AP1, AUTS2, BTN3A1, CDCP1, CENPC, CNIH4, COX7B2, CTTN, DYRK1A, EMP2, GRSF1, GSKIP, HNRNPK, HSBP1, IMPG1, KCNAB3, KCND2, KLHL25, LDHC, MAP3K1, MON1B, MYBL1, OR10G3, OR2H1, OR6Y1, PFDN2, PHKA1, PKD2L2, PRKDC, RAB2B, RACK1, RALBP1, RP2, RPL6, RPS8, SACK1A, SDK1, SEMG1, SERPIND1, SERPINI1, SLC10A4, SLC13A5, SLC25A27, SYNPO, TACC2, TMEM268, TOM1L1, TPI1, TUSC2, TXNDC5, XPNPEP2

Column: 1471-2164-14-110-S3.xls-Contextual_Gene_Set_Ref_Can-Unnamed_161
Caption: to immune systems, as the 10 most statistically significant annotations are listed in Table **3**  Additional file 3supplementary_data.xls, 3406K  Click here for file
Genes (49): ABI3BP, ACAP2, ASTL, ASZ1, BTD, CAPN1, COL4A4, CXADR, DKK4, DPAGT1, DUSP21, EEA1, ELL3, FOXJ3, H2BC5, HAUS8, HSD17B11, IBSP, IFNW1, ITIH5, KCNK4, KLF7, LRP12, MAGED2, MYC, MYO16, NUP133, ODAD2, OR13G1, P2RY4, PHF6, POLE4, PPP1R26, RASL10A, RER1, RGS9, RPS25, SERPIND1, SOCS1, SPAG1, SPEG, THAP10, TPH2, USH1C, UTRN, WDHD1, WDR89, WDSUB1, ZFYVE1

Column: 1471-2164-14-110-S3.xls-Contextual_Gene_Set_Ref_Can-Unnamed_162
Caption: to immune systems, as the 10 most statistically significant annotations are listed in Table **3**  Additional file 3supplementary_data.xls, 3406K  Click here for file
Genes (57): ABHD13, ABHD17B, ADSL, AKR1B1, AQP1, ARF4, ATG9B, C20orf141, C3orf18, CAV3, CLDN18, COX4I1, CRYAA, CWF19L1, CYP19A1, DDX18, DNAH11, EPHA3, FH, FMNL1, GSTZ1, H2AC4, IRAK3, ITGAX, KLF10, KPNA3, LRRN2, MBD1, MRPL37, MRPS30, MTPAP, NELFA, NME2, OR1N1, OR2G2, PARG, PJA2, PPP5C, RAB2A, RANBP3, RBM27, RBPJ, RGS20, RXFP3, SCGB1D4, SERPIND1, SIDT2, SNAPIN, SNX7, SYMPK, TCF12, TLE3, TNFRSF13C, TNNI3K, TTBK2, ZMYM1, ZNF23

Column: 1471-2164-14-110-S3.xls-Contextual_Gene_Set_Ref_Can-Unnamed_163
Caption: to immune systems, as the 10 most statistically significant annotations are listed in Table **3**  Additional file 3supplementary_data.xls, 3406K  Click here for file
Genes (50): ACE, ALDH7A1, ATP6AP2, CCDC88A, CHD6, CHPT1, CLDN12, COX7A2L, CRYBA1, DHRS7, FBXO11, GALNT10, GPHA2, H2AC11, H2BC12L, HDGF, IL17A, IP6K2, KRIT1, LGALS8, MAGEA3, MNT, MRPL19, ODAD2, OR1L1, OXR1, PHF5A, POU4F2, PRMT6, PRPF4, PRSS12, PSMC6, RAB9B, RIF1, RPA2, RPL26, SERPIND1, SHH, SSX4, TFCP2L1, THAP4, TMEM11, UPP2, WFDC13, XAGE2, XCL2, ZIC1, ZIC3, ZKSCAN7, ZRANB3

Column: 1471-2164-14-110-S3.xls-Contextual_Gene_Set_Ref_Can-Unnamed_164
Caption: to immune systems, as the 10 most statistically significant annotations are listed in Table **3**  Additional file 3supplementary_data.xls, 3406K  Click here for file
Genes (52): ARHGEF1, ASXL2, BUB3, CCDC183, CETN2, CILP2, CNIH4, DAZ2, DENND1C, DNAJC7, DOCK5, ELOA2, ERG28, FOXN1, GRPEL2, HCN3, HSD17B13, HSPA2, ITGB1BP1, KCNA6, KCNAB3, KLC4, LPAR3, MGST2, MTG2, MTMR4, MUC20, NIP7, NKG7, NUP160, OR5AU1, PLPPR2, PPFIA1, PRICKLE1, PRICKLE3, PRPF8, PRPSAP2, PRUNE2, RPL30, SAP30L, SERPIND1, SERPINI1, SLC25A16, SOX18, TAF11, TFAP2D, TOMM40, TRIB2, USP7, WDR44, WNK2, ZBTB3

Column: 1471-2164-14-110-S3.xls-Contextual_Gene_Set_Ref_Can-Unnamed_165
Caption: to immune systems, as the 10 most statistically significant annotations are listed in Table **3**  Additional file 3supplementary_data.xls, 3406K  Click here for file
Genes (47): ACTG1, ADPRS, AKAP1, ANKRD1, AQP4, ATCAY, ATP6V0A4, BAD, BARHL1, CBR4, CDCA8, COX5A, CYP4Z1, EGLN3, EPAS1, EPB41, GANAB, HEY1, HNRNPH3, IL13RA1, IL31RA, ILF2, IQCE, KCNMB3, KDM5B, KLHL25, LAMTOR3, NOX1, NPM1, NSG2, NXPE1, OR10H2, OR5T2, PRDM10, PRKCE, PRMT8, PTEN, RIF1, RPGRIP1, SERPIND1, SLC6A18, SRRM1, TLE5, TRMT1, YBX1, ZDHHC13, ZNF287

Column: 1471-2164-14-110-S3.xls-Contextual_Gene_Set_Ref_Can-Unnamed_166
Caption: to immune systems, as the 10 most statistically significant annotations are listed in Table **3**  Additional file 3supplementary_data.xls, 3406K  Click here for file
Genes (52): ATP6V1B1, CBR1, CD7, CEP44, CHAF1B, CHRDL1, COMMD8, COQ6, CSF1, CSMD2, CYP1A2, DOCK5, FBXO6, FKBP1C, GRB2, HTRA4, IARS1, KCNC2, MCFD2, MMP24, MYBL1, MYOCD, NRAS, NSMCE3, NTS, PCTP, PIGM, PLSCR4, PSMD2, RAB2A, RARA, RFC1, RLN1, RPL24, SASH3, SCIN, SEMA3B, SLC25A17, SLC2A5, SV2A, TBXAS1, TMEM176B, TNFSF11, TRH, TTC39C, UTRN, VCL, WDR87, YTHDF2, ZNF618, ZNF835, ZZZ3

Column: 1471-2164-14-110-S3.xls-Contextual_Gene_Set_Ref_Can-Unnamed_167
Caption: to immune systems, as the 10 most statistically significant annotations are listed in Table **3**  Additional file 3supplementary_data.xls, 3406K  Click here for file
Genes (54): ABCB4, B3GNT7, CDC40, CDH3, CNOT4, CSF1, CYFIP1, DACH1, DCP1B, EDARADD, FOXO1, GABRB1, GHDC, GRHL2, H3C3, HAPSTR1, HNRNPM, HPD, IFNAR2, IL12A, LAMTOR3, LRRC2, NDUFA10, NDUFA5, NDUFB6, NEUROD6, NFYA, NOMO1, NPL, NTNG1, ONECUT2, OR10G8, PACRG, PAK1IP1, PDHA1, PDXP, PIAS4, PIGO, PRNP, RAB5C, RGS12, RIT2, SCN2A, ST8SIA5, STAC2, TRAPPC10, TREH, UBXN8, UCHL5, VPS11, YWHAQ, ZBTB26, ZNF518A, ZNF560

Column: 1471-2164-14-110-S3.xls-Contextual_Gene_Set_Ref_Can-Unnamed_168
Caption: to immune systems, as the 10 most statistically significant annotations are listed in Table **3**  Additional file 3supplementary_data.xls, 3406K  Click here for file
Genes (54): AATF, ADAM19, ALYREF, ANAPC4, AP1B1, AP1S2, BPIFA3, CCDC54, CENPQ, CLCN3, CMPK1, CNOT10, CYP2U1, DDX18, DHX33, FANCC, FLT3LG, FRMD4A, FTMT, GNAI1, GSDMC, HERC2, HTR1F, KNTC1, KRTAP4-12, L1CAM, LCOR, MCF2L2, MME, MPZL1, MREG, MUTYH, OAZ3, OR1J4, OR4K5, PDCD2, PDE4DIP, PLPP1, PRMT8, PTPRK, PURA, RAB11B, RAB3A, RAD54B, SERPIND1, SH3RF2, SLC16A11, SLC35F5, SPRR1A, TMED10, TTBK2, VSTM1, WASHC3, ZNF248

Column: 1471-2164-14-110-S3.xls-Contextual_Gene_Set_Ref_Can-Unnamed_169
Caption: to immune systems, as the 10 most statistically significant annotations are listed in Table **3**  Additional file 3supplementary_data.xls, 3406K  Click here for file
Genes (52): ACO1, ADHFE1, AMACR, AMOTL2, ARL8B, ATG12, BBC3, CAPNS2, CCDC54, CCL16, CHD6, DCTN1, DNAH5, DYSF, ENPP7, EPHA2, FES, FGF12, GALNT18, GAS2L2, GLI3, H2BC21, ICE2, KCNK6, KCNQ2, LY86, MED17, MFF, MRPL37, NMUR2, NUP62, OR56B1, PAIP1, PDSS2, PHF12, POLR2C, RAB34, RORA, SGCB, SLC22A14, SOX6, SPCS1, SPEG, SYT8, TAS2R14, TMEM18, TRIP12, TSSK2, USP9X, VPS39, WBP11, ZNF524

Column: 1471-2164-14-110-S3.xls-Contextual_Gene_Set_Ref_Can-Unnamed_170
Caption: to immune systems, as the 10 most statistically significant annotations are listed in Table **3**  Additional file 3supplementary_data.xls, 3406K  Click here for file
Genes (48): ADIPOR1, ALG12, AP4S1, ARHGEF6, ARPC5L, ATAD3A, B3GAT1, BID, BMP3, CFAP70, CLDN18, COQ2, CTSA, CYB561A3, FAN1, FBXW10, G3BP1, GCLM, GPR4, GREB1L, HID1, HMGN3, HTRA2, IL17A, KLHL36, LIMD1, MAGEA6, MBD2, NPM1, P2RX2, PEX3, PPM1B, PWP2, RAB17, RBX1, RGS5, RPS16, SH3BGRL3, SLC25A5, SPATA6L, SREBF2, STARD5, TAS2R13, TBX18, TCF7, TRAF6, UCP2, ZNF581

Column: 1471-2164-14-110-S3.xls-Contextual_Gene_Set_Ref_Can-Unnamed_171
Caption: to immune systems, as the 10 most statistically significant annotations are listed in Table **3**  Additional file 3supplementary_data.xls, 3406K  Click here for file
Genes (50): ACO1, ADD2, ANK1, ATR, AZU1, BEND6, BID, BPTF, CARD11, CLN8, CMTM1, CNFN, CREG1, DSP, DYNC2LI1, EMID1, ETV7, EXOC5, FGF4, GET1, GJB7, GLRX2, GLYR1, IL21, INMT, INTS15, IRF6, KIF12, KLK2, MSRB2, MYL7, NAT14, NPL, OR5B12, OSBP, PAQR8, PDCD5, PHKA1, POFUT3, POU3F1, RPL27A, SGSH, SPATA19, SPATA4, SPI1, TNF, TRAF4, UAP1, UBE2D2, ZNRF3

Column: 1471-2164-14-110-S3.xls-Contextual_Gene_Set_Ref_Can-Unnamed_172
Caption: to immune systems, as the 10 most statistically significant annotations are listed in Table **3**  Additional file 3supplementary_data.xls, 3406K  Click here for file
Genes (55): ADAM2, ALG12, APOD, AQP10, ARNT2, ATG9B, BMAL1, BTG4, CD151, CNTN3, CPOX, DBH, DDI2, EMP3, FLVCR1, GABRB3, GCM2, GK, GTF2H4, IL2RA, KCNA7, KCTD9, KLK4, MAGEA9, MSI2, MYRIP, NCOA3, NDUFS2, NEK1, NFRKB, NMBR, OPCML, OR10H5, OR5M8, PARVG, PIAS4, PIP4K2A, PITPNC1, RARB, RFNG, RNF24, RNH1, RSU1, SERPINB11, SERPIND1, SF3A1, SLC30A5, ST3GAL6, TACR2, TCF7L2, TM9SF1, TMTC1, TTC8, TWNK, XPR1

Column: 1471-2164-14-110-S3.xls-Contextual_Gene_Set_Ref_Can-Unnamed_173
Caption: to immune systems, as the 10 most statistically significant annotations are listed in Table **3**  Additional file 3supplementary_data.xls, 3406K  Click here for file
Genes (52): ADD1, AGO1, CDH13, CELF3, CEPT1, CLEC4M, CXCL5, DEDD2, DNAJC6, DYNLL1, FAM217B, FOXP3, G3BP2, GPSM3, GSDMD, HPSE2, IL27, IRAK2, LHX3, MMADHC, MYBL1, NDUFAF7, NPHS2, NRSN2, OR3A1, PARP14, PDCD2, PDIA6, PHC2, PLA2G2F, PMP2, PTH, QDPR, RBMS2, RELT, RPA2, RPA3, SDR39U1, SEC14L4, SEC23B, SENP1, SERP2, SKIC8, SLC1A3, SLC35G2, SON, SUPT4H1, TNFRSF1A, TNFRSF9, TRIM68, TRMT1, URB2

Column: 1471-2164-14-110-S3.xls-Contextual_Gene_Set_Ref_Can-Unnamed_174
Caption: to immune systems, as the 10 most statistically significant annotations are listed in Table **3**  Additional file 3supplementary_data.xls, 3406K  Click here for file
Genes (55): ABT1, ADPRH, ANKRD18B, ARHGAP33, ARHGAP35, CCL16, CD80, DBP, DLEC1, EXOC2, EXOC5, FLT3LG, FOXQ1, GATA1, GMIP, GPHA2, GPSM1, HAPLN4, IL9, JADE1, KCNN1, L1CAM, LASP1, LGI4, LIN37, LMAN1L, MAF, MAGEA9, MCM9, MOB1B, MUC2, NFXL1, NOTCH1, OR2D2, PA2G4, PDCD6, PHF2, POLR3C, PPP1R7, PRSS12, PRTN3, RAC3, RALGPS1, RETREG2, SMARCAD1, SPAST, STAM, TAS2R19, TEX15, TMBIM4, TOB1, UBQLN1, VPS11, VSIG1, ZNF462

Column: 1471-2164-14-110-S3.xls-Contextual_Gene_Set_Ref_Can-Unnamed_175
Caption: to immune systems, as the 10 most statistically significant annotations are listed in Table **3**  Additional file 3supplementary_data.xls, 3406K  Click here for file
Genes (53): AMPD2, APH1B, ASB14, ATP11B, BNIPL, C6orf136, CASP3, CD7, CLK3, CYB5B, EIF4EBP1, FAM177A1, FCGR2A, FZD3, GTF2B, HSF2, IDH2, IL1A, JRKL, KCND2, KCNH7, KIF20A, MASP1, MATN1, MCUR1, NDST1, OR2H1, OR8B8, PBRM1, PDZK1IP1, PIK3C2A, POU6F2, PPARA, PPFIBP1, PPM1F, PREX2, RDH8, RECK, RIC3, RRP7A, RSPH6A, SEZ6, SOCS1, STK17A, TAS2R16, THBS4, TOM1L1, TRO, UBAP2L, VAPB, VN1R4, VPREB1, ZNF441

Column: 1471-2164-14-110-S3.xls-Contextual_Gene_Set_Ref_Can-Unnamed_176
Caption: to immune systems, as the 10 most statistically significant annotations are listed in Table **3**  Additional file 3supplementary_data.xls, 3406K  Click here for file
Genes (52): AATF, ABCA4, ABHD13, ADCY3, AMACR, ANKRA2, ARTN, CCK, CD5, CYP2B6, DAP3, DDIT4, DHX9, EP400, GAP43, GPR4, ITFG1, KCNJ1, LMOD3, M6PR, MNT, MRPL58, MTDH, MYO1C, MYPN, NR3C2, NSDHL, OPLAH, OPRD1, OR2H1, ORMDL3, PACS1, PANK2, PHF6, PNMA3, PRPS1L1, PTGER3, RFX3, SASH1, SLC10A4, SNX25, SRCAP, STX4, TCEAL4, TGFB3, THOC5, TULP1, UBA5, UBTD1, UROC1, YIPF3, ZBTB3

Column: 1471-2164-14-110-S3.xls-Contextual_Gene_Set_Ref_Can-Unnamed_177
Caption: to immune systems, as the 10 most statistically significant annotations are listed in Table **3**  Additional file 3supplementary_data.xls, 3406K  Click here for file
Genes (53): AGAP1, AIFM2, ARC, ARRB2, ATOH7, CCT8L2, CHRNA10, CNPY3, DNAAF2, DNASE1L1, DSC1, ETS1, FKBP6, FOXF2, GALR2, GRINA, GTF2E1, HID1, IMPA1, ITGB5, KCNIP4, LRP1, MACF1, MAP3K20, MSH6, NDUFB10, NRP2, NSD2, ODF2, OR4C6, PAK1IP1, PAK6, PLXNA4, PUF60, RAB34, RAI1, RALGDS, RASAL2, RELCH, SLC13A5, SORCS2, SPN, TAS2R8, TEAD1, TLNRD1, TNFRSF13C, TXNDC12, UBR2, UGT2B10, UNC50, ZC3H7B, ZC3HC1, ZNF222

Column: 1471-2164-14-110-S3.xls-Contextual_Gene_Set_Ref_Can-Unnamed_178
Caption: to immune systems, as the 10 most statistically significant annotations are listed in Table **3**  Additional file 3supplementary_data.xls, 3406K  Click here for file
Genes (52): ABHD13, ALDH1L2, ALG12, ALPI, BRMS1, CA12, CEPT1, CFAP263, CHD2, CSTF3, CTR9, CTSF, DBH, DNPEP, EMID1, FAR2, FLVCR2, FOXN1, GNA12, GNG8, GRHPR, GRIN2C, HMX1, KCNC2, KLHL2, LMAN1L, LRRC18, MBD1, MBNL1, MC3R, MNT, MYBL1, OR4N4, OR52R1, PDX1, PHF20L1, PIGT, PRKCE, RAB33B, RNASE6, SDHD, SERPIND1, SERPINI1, SLC1A3, SUMF1, SYMPK, TAS2R38, TNP1, TREML2, TUSC3, USP39, ZNF19

Column: 1471-2164-14-110-S3.xls-Contextual_Gene_Set_Ref_Can-Unnamed_179
Caption: to immune systems, as the 10 most statistically significant annotations are listed in Table **3**  Additional file 3supplementary_data.xls, 3406K  Click here for file
Genes (46): AKAP14, ARL6, ARMCX3, CASP14, CEACAM4, CRMP1, DCAF7, FASN, FBXO2, FZD4, GJB7, GRIN3B, GRK7, GSTO1, HCFC1, HNRNPDL, KLC4, KLRC1, KPNA3, LRP1, MCUR1, NEUROG1, NRL, NT5C1A, OR4C13, PCDH8, PDE11A, PGM1, PPP1R1B, PRPF31, RASAL2, RSRP1, SAP30BP, SGCG, SLC10A1, SLCO1C1, SOX6, TAS2R19, TNFRSF11B, TSKS, UTY, XRN1, ZBTB37, ZNF142, ZNF283, ZNF547

Column: 1471-2164-14-110-S3.xls-Contextual_Gene_Set_Ref_Can-Unnamed_180
Caption: to immune systems, as the 10 most statistically significant annotations are listed in Table **3**  Additional file 3supplementary_data.xls, 3406K  Click here for file
Genes (49): ATG12, BUB3, C8G, CALCR, CCIN, CDK9, CEP350, CHST3, CLK3, FBXO28, FCMR, FOXN1, GALNT8, GOLGA1, GRIN1, H3C1, H3C6, HHEX, HTR1A, ITGA9, KRT75, LY6G5C, MAP3K4, MMRN2, MTAP, NCALD, NDUFA9, NSF, OR5I1, PCDHB12, PIGB, POFUT4, PPARD, PPP3CA, PRKD2, PRL, PTP4A3, RCAN3, RDH12, RHOF, RIT2, RNGTT, SDR16C5, SERPINI1, SETDB2, SRP72, SULT1E1, TNKS, VAMP4

Column: 1471-2164-14-110-S3.xls-Contextual_Gene_Set_Ref_Can-Unnamed_181
Caption: to immune systems, as the 10 most statistically significant annotations are listed in Table **3**  Additional file 3supplementary_data.xls, 3406K  Click here for file
Genes (51): ABHD4, ARHGAP23, ASL, CAPZA3, CARD19, CEP68, CRYGB, DGKH, DLX5, EPB41, FKBP9, FOXD4L1, GCGR, GJB7, GNAT2, HSF2BP, IL23R, IL38, KBTBD6, KDM1A, KYAT1, LANCL2, LMNA, MAGEA6, MTRF1, NFAT5, NKAIN4, NPAP1, NRG4, NUP37, OR2W1, P2RY4, PAPOLB, PARP11, PIPOX, PRDM10, RFNG, SLC6A18, SOX13, SRSF9, SSPN, STK24, TGOLN2, TMEM14C, TREH, UBE2K, UCMA, WRN, ZDHHC17, ZKSCAN7, ZNF333

Column: 1471-2164-14-110-S3.xls-Contextual_Gene_Set_Ref_Can-Unnamed_182
Caption: to immune systems, as the 10 most statistically significant annotations are listed in Table **3**  Additional file 3supplementary_data.xls, 3406K  Click here for file
Genes (49): ACACA, ADH6, ARMC1, B3GNT7, C2orf15, CLEC4M, DEPDC1B, ERG, GLA, GLYAT, GRIK2, HUWE1, ITGB6, KLK4, KRT3, MAP3K11, MAT2B, MED22, MKX, MRTFB, MYH13, NOTCH1, NUDT1, OR4D5, PBDC1, PDGFA, PKN2, PNMA1, POGZ, PTK6, RAB11FIP5, RANBP3, RPL8, SDF2L1, SELENON, ST7L, STAP1, TAAR9, TAS2R60, TIMMDC1, TNS1, TRIM13, TSPAN14, TTC21B, UBL3, USP35, ZFYVE21, ZNF175, ZNF177

Column: 1471-2164-14-110-S3.xls-Contextual_Gene_Set_Ref_Can-Unnamed_183
Caption: to immune systems, as the 10 most statistically significant annotations are listed in Table **3**  Additional file 3supplementary_data.xls, 3406K  Click here for file
Genes (50): AP2A2, ARF4, ARHGAP33, ARPP21, AUTS2, BLOC1S6, C10orf88, CRTAC1, CRYM, CYP46A1, ELMO3, FHL5, GALNT10, GANAB, GJB5, GMEB2, HAUS6, HOOK3, KCNK1, KCNN1, KLK2, LMX1A, MRPL10, MRPL46, NANS, NPAP1, NR2E3, OR4E2, PBRM1, PDE11A, PDGFA, PLEKHH1, PRKG2, PTBP2, RFX2, RPGR, SCN4A, SF3B4, SPANXD, SPATA25, SREK1, SV2B, TAF4, TEX13A, USP49, VRK3, WIPF1, WSB2, ZNF185, ZNF25

Column: 1471-2164-14-110-S3.xls-Contextual_Gene_Set_Ref_Can-Unnamed_184
Caption: to immune systems, as the 10 most statistically significant annotations are listed in Table **3**  Additional file 3supplementary_data.xls, 3406K  Click here for file
Genes (46): ASAP3, ASB17, ATP2B3, B3GAT1, CHAF1B, CNRIP1, CTIF, CTNNA2, CYP11B1, DHCR24, EBP, FANCL, GALNT15, GCSAM, GUCY2F, H3-4, IL21, JKAMP, KLF11, LCN1, LHFPL2, LHX9, LPGAT1, NBEA, NFYC, NIPSNAP3A, NOG, NPPA, OR4K15, P2RX6, PDE8A, PDX1, PSMB8, PTMA, RAB2A, RNF11, RORC, RPL41, SDF2, SLC26A4, SLC43A1, SLC52A1, SPSB4, STX10, SUN3, ZDHHC4

Column: 1471-2164-14-110-S3.xls-Contextual_Gene_Set_Ref_Can-Unnamed_185
Caption: to immune systems, as the 10 most statistically significant annotations are listed in Table **3**  Additional file 3supplementary_data.xls, 3406K  Click here for file
Genes (46): AASDHPPT, ACP3, AIFM1, ANXA7, APPBP2, ATP6V0D1, BACE1, CCT3, CH25H, CHAF1B, CUL5, DRD3, FCSK, GLRA2, GOLPH3, HAPLN4, IPO9, KCNAB3, KIAA1549, KIF2C, KLHDC9, KRTAP5-8, KRTCAP2, MAGEB3, METTL27, MUC7, MYH8, MYL10, NRAS, PIGK, PLCZ1, POLR1H, RFFL, RGS7, RNF139, RPF2, SEC14L3, SHB, SLC36A1, STAC2, TREML1, TRO, TUBGCP5, UTRN, ZBTB3, ZNF79

Column: 1471-2164-14-110-S3.xls-Contextual_Gene_Set_Ref_Can-Unnamed_186
Caption: to immune systems, as the 10 most statistically significant annotations are listed in Table **3**  Additional file 3supplementary_data.xls, 3406K  Click here for file
Genes (52): ANGPTL3, AP1AR, ASZ1, CAPS2, CD4, CD5, CHAF1B, CLEC1B, DACH2, DCAF12L1, DDR1, DHX34, DNAJB1, DNAJC11, EPHA8, ETS1, FBXO31, GATB, GGT7, GLRA2, GNB1, GORASP2, GRK7, GTF2I, H2AC18, HCRTR2, IFNAR2, KCNE3, KIF22, LAMP2, MAGEA6, MAP2K3, MED12L, NKAIN4, NOTCH3, NPEPPS, NPFFR2, NPPA, PIGO, POLDIP3, RBM12, RHOF, RWDD3, SELENOW, SPACA9, TEX10, TRIM24, UBE2E1, WRN, ZBTB26, ZDHHC5, ZNF823

Column: 1471-2164-14-110-S3.xls-Contextual_Gene_Set_Ref_Can-Unnamed_187
Caption: to immune systems, as the 10 most statistically significant annotations are listed in Table **3**  Additional file 3supplementary_data.xls, 3406K  Click here for file
Genes (46): ADAM2, ALPI, AP1M1, C9orf40, CASS4, CAST, CD5, CITED2, CLCN2, CLCN3, CRKL, DEPP1, DUSP12, ELP1, ESRRB, FANCD2, GJD4, HUNK, MAPK6, MIA2, MRTFA, NAALAD2, NIPA1, NRG1, NTSR2, PGM5, PLA2G2A, POFUT3, PPP1R3F, PRKD2, PTOV1, RNF34, SHOX, SLC16A11, SLC18A1, SLC36A4, SLC8B1, SNAPIN, SNX9, THUMPD3, TNKS, TTF2, TUT7, UBAP1, ZNF223, ZNF331

Column: 1471-2164-14-110-S3.xls-Contextual_Gene_Set_Ref_Can-Unnamed_188
Caption: to immune systems, as the 10 most statistically significant annotations are listed in Table **3**  Additional file 3supplementary_data.xls, 3406K  Click here for file
Genes (37): ANAPC5, AP4S1, ASIC4, BBX, BCL3, CACNA1C, CACNA2D4, CD200, CLEC4D, CRYGB, CYP3A43, DOC2A, EEF1A2, EGFR, EZR, FAM135A, GMNN, GPR26, HSPBP1, IGBP1, MAGEB3, MDGA1, MRPL47, MTPN, NAGA, OR10AD1, PCGF6, PLAG1, PNPT1, PPARD, PRDX3, RETN, SH3PXD2A, SRSF9, TMX3, TOB1, UBTF

Column: 1471-2164-14-110-S3.xls-Contextual_Gene_Set_Ref_Can-Unnamed_189
Caption: to immune systems, as the 10 most statistically significant annotations are listed in Table **3**  Additional file 3supplementary_data.xls, 3406K  Click here for file
Genes (43): CAB39L, CCT8, CEP104, CHRAC1, CNTROB, CPA4, CTNND1, DZIP3, EPAS1, GABRA4, GAREM1, GJA5, GRIK2, HBP1, HIBADH, KCTD10, KIZ, KLHL12, KLK2, LDB1, MORN4, MT1F, MYH10, NT5C, PAK6, PCDHB11, PDE4DIP, PDPN, PLPP5, PPP1R12C, PSMD1, PTCRA, RBMXL2, RLBP1, SBNO1, ST13, TEK, TICAM1, TP53BP2, TRIM47, UBE2D4, WFDC5, ZNF175

Column: 1471-2164-14-110-S3.xls-Contextual_Gene_Set_Ref_Can-Unnamed_190
Caption: to immune systems, as the 10 most statistically significant annotations are listed in Table **3**  Additional file 3supplementary_data.xls, 3406K  Click here for file
Genes (47): ABCA2, ARHGEF7, ARSJ, ATP2B2, BNIP3L, CASP14, CCDC170, CHIC2, COX10, CPXM1, CYRIA, DOK3, EIF2AK3, EIF2S3, ELK1, ELMO3, EPAS1, EYA1, GLUL, KCNG4, KYAT1, NRAS, PDE4B, PLAGL2, PLEKHB1, PPM1F, RGS16, RPL39L, RPS6KC1, S1PR4, SCN3B, SERPIND1, SLC6A9, SLC7A13, SRC, SRY, STX6, TLE4, TNF, TOMM22, TREML2, TRIM4, TRMT1L, UBE2N, VAMP1, VIPAS39, ZMAT1

Column: 1471-2164-14-110-S3.xls-Contextual_Gene_Set_Ref_Can-Unnamed_191
Caption: to immune systems, as the 10 most statistically significant annotations are listed in Table **3**  Additional file 3supplementary_data.xls, 3406K  Click here for file
Genes (45): AASDHPPT, AIMP2, APLN, BCAS1, BTBD10, CACNA2D2, CCNG2, CHCHD1, CHST11, CLEC11A, CRIM1, CYP46A1, ELAVL4, FAM194C, FNTB, FPR1, GLO1, GPC6, GSC, GYPB, HDHD3, HNF4A, KLF7, LCN1, LUZP4, MAGEB1, MAP1LC3A, MBD6, MORF4L2, MRPL20, MYBL1, NDUFC2, NOG, PCBP3, PLEC, PLEKHA5, PRKX, RELL2, RNF217, RSPH6A, SBNO1, TGIF2LY, TOM1, TREX1, TRIM21

Column: 1471-2164-14-110-S3.xls-Contextual_Gene_Set_Ref_Can-Unnamed_192
Caption: to immune systems, as the 10 most statistically significant annotations are listed in Table **3**  Additional file 3supplementary_data.xls, 3406K  Click here for file
Genes (42): ABCA12, AGFG1, B3GALT2, BAIAP2L2, BARD1, BEX3, CDK19, CFHR5, CLC, CLDN2, CNTNAP1, CORO1A, COXFA4, CYP2W1, DCAF5, DUSP8, EIF3E, FGF10, HAPLN4, HINT3, HOXD13, KCNIP3, MTDH, PAIP1, PDGFA, PIKFYVE, PRKD1, PSMG1, R3HDML, RBM15, RCOR3, RREB1, SNAP91, SPEF1, SYNE1, TCF7, TEX13A, TINF2, TLR5, TMX4, TRIO, XPR1

Column: 1471-2164-14-110-S3.xls-Contextual_Gene_Set_Ref_Can-Unnamed_193
Caption: to immune systems, as the 10 most statistically significant annotations are listed in Table **3**  Additional file 3supplementary_data.xls, 3406K  Click here for file
Genes (44): ABCA13, ABLIM2, ALPK2, ANKEF1, BCORL1, C1D, CBR1, CCDC191, CCL8, CIP2A, COX4I2, CPNE8, CRYBA4, EPHA3, EVI2A, EXO1, FZD8, GPSM1, GRSF1, HAP1, HARS2, HPS3, HR, INMT, KIF2B, MOCS2, NEUROG1, NUP37, OR2C3, PRDM2, PSG11, RAPH1, RRS1, RSPH6A, SLC35A1, SMARCAD1, SSTR1, STK3, TPCN1, TTF2, WDR45, ZNF175, ZNF280D, ZNF526

Column: 1471-2164-14-110-S3.xls-Contextual_Gene_Set_Ref_Can-Unnamed_194
Caption: to immune systems, as the 10 most statistically significant annotations are listed in Table **3**  Additional file 3supplementary_data.xls, 3406K  Click here for file
Genes (42): ANK2, ARPC3, ATP5PF, BAIAP2L2, CA5A, CD5, CDK9, COX11, CPNE1, CSMD1, CYB5R4, DCTN2, DNAJB4, DSG1, KAT2B, KLHL25, LYZL6, MAGEB4, MAGEC2, MCUR1, MDH2, MMRN2, NOX3, OR5P2, OSBPL9, PDK4, PIBF1, PLD2, PSAP, RAD54B, RPS6KA2, RTN4IP1, SLC22A11, SLC22A16, TALDO1, TATDN1, TOR2A, TRAPPC10, UBE2N, UBE2S, ZNF205, ZNF518A

Column: 1471-2164-14-110-S3.xls-Contextual_Gene_Set_Ref_Can-Unnamed_195
Caption: to immune systems, as the 10 most statistically significant annotations are listed in Table **3**  Additional file 3supplementary_data.xls, 3406K  Click here for file
Genes (49): ADAM19, ADD3, ADORA1, ADRB3, AKIP1, ASB12, BAZ1B, BDNF, CASP14, CASP2, CRYBG3, CSTF1, CYP51A1, DTWD1, EYA1, FGR, FIGNL1, FOXD4L1, FRMD4A, GAB1, GDE1, GFRA2, GUCY1B1, HS6ST1, IFNA14, IL4, MAPK13, MBD5, NIBAN2, NOP56, NOTCH3, OR51A2, OSBP2, OSER1, PAK6, PGPEP1, PHYH, PKD2, PPM1B, SCGN, SLC9D1, SNX12, TADA3, TBCC, TRIM36, TRIM6, TSPYL2, UBE2E3, UNC13C
